Paper: PMC7099632
Source: Rummagene, which extracts columns of genes from supplementary tables. Genes are given as human symbols even where the study used another organism, and not in the table's order.

Column: pgs-17-1903.nxml-Table_1-Gene
Caption: CYP2C8, CYP2C9, CYP3A4 and CYP3A5 allele frequencies in the investigated sample are shown in **Table 3**  CYP450 allelic frequenciesCYP1A2CYP2C8CYP2C9CYP3A4CYP3A5
Genes (6): CYP1A2 CYP2C8 CYP2C9 CYP3A4 CYP3A5 G6PD

Column: pgs-17-1903.nxml-Table_3-Gene
Caption: CYP2C8, CYP2C9, CYP3A4 and CYP3A5 allele frequencies in the investigated sample are shown in **Table 3**  CYP450 allelic frequenciesCYP1A2CYP2C8CYP2C9CYP3A4CYP3A5
Genes (5): CYP1A2 CYP2C8 CYP2C9 CYP3A4 CYP3A5
